Paper: PMC8340419
Source: Rummagene, which extracts columns of genes from supplementary tables. Genes are given as human symbols even where the study used another organism, and not in the table's order.

Column: ao1c02370.nxml--target_s_name
Caption: Cytoscape 3.7.0 software for network analysis and core target gene screening (Figure 9 and **Table 3**)  Degree of the Antipulmonary Fibrosis Core Target of XBJJUNTP53MYCMAPK14FOSSTAT3MAPK1MAPK8CCND1ESR1AKT1NR3C1RELACDKN1ATNFRB1
Genes (16): STAT3, NR3C1, MYC, RB1, JUN, TNF, CCND1, MAPK1, CDKN1A, MAPK14, AKT1, MAPK8, TP53, ESR1, FOS, RELA
